Paper: PMC4239031
Gene lists read by software from the paper's tables and supplementary files (Rummagene). Names were converted to human gene symbols, whatever the organism studied; row order is not kept.

Column: pone.0113025.s004.docx-0-Target_mRNA
Caption: the healthy control patients (HC) set at 1. Sequences of primers are detailed in **Table S3**  Primer sequences for qPCR amplification.(DOCX)  Click here for additional data file
Genes (6): AHR, CYP1B1, ENTPD1, FOXP3, IL17A, IL22
